Paper: PMC9800263 (part 2 of 5)
Gene lists read by software from the paper's tables and supplementary files (Rummagene). Names were converted to human gene symbols, whatever the organism studied; row order is not kept.

Column: mmc2.xlsx-Upregulated_in_PC3_Electro-Gene_Name
Genes (501): ACE2, ACOD1, ACTN2, ADAR, ADGRL3, ADH1C, ADM2, ADPRM, ADRA2C, AIM2, AKR1B1, AKR1B15, AMBN, AMTN, ANKRD1, ANO9, APOL1, APOL2, APOL3, APOL6, ARC, ARL14, ASB11, ASNS, ATF3, B2M, BAIAP2L2, BATF2, BBC3, BEST3, BIRC3, BMP2, BMP5, BNIP5, BST2, BTG4, BTN3A1, BTN3A2, C11orf65, C11orf96, C1R, C1S, C1orf54, C2CD4A, C3, C3AR1, C6orf141, C6orf52, C6orf58, CACNA1S, CAMK1G, CARD16, CASP1, CBFA2T3, CBS, CCDC73, CCDC81, CCL20, CCL3, CCL5, CCR1, CCR4, CD22, CD274, CD7, CD79A, CDH26, CDH4, CDH8, CDKN1A, CEACAM1, CEBPD, CELSR3, CFAP54, CFAP57, CFB, CFH, CGB3, CH25H, CHAC1, CHRNA10, CIART, CIMAP1B, CITED2, CLEC2B, CLEC2D, CLTRN, CMPK2, CNTN4, COL11A2, COXFA4L2, COXFA4L3, CP, CPA2, CPEB2, CPEB3, CREBRF, CSAG3, CSF3, CTSS, CXCL10, CXCL11, CXCL2, CXCL3, CXCL8, CXCL9, CXCR3, CXXC4, CXorf49, CXorf49B, CYP1A1, CYP2J2, DAB1, DAPP1, DDIT3, DDX60, DDX60L, DHDH, DHRS2, DHRS9, DNAH17, DNAH3, DNER, DRC2, DTX3L, EBF1, EBI3, EGFL6, EGR1, EGR4, EIF2AK2, ENAM, ENO3, EPSTI1, ESPNL, ETV7, FAM24B, FAP, FBLN2, FBXO6, FCGR1A, FDCSP, FGF13, FGF20, FLRT3, FOSB, FYB1, GADD45B, GBA3, GBP1, GBP2, GBP3, GBP4, GBP5, GBP6, GCNA, GEM, GIMAP2, GKN2, GLYATL3, GMPR, GNG4, GPR35, GPR37L1, GRIN1, H1-3, H2AC18, H2AC19, H2AC25, H2BC15, H2BC18, H3C14, H3C15, H3C4, H3C6, H4C14, H4C15, H4C5, H4C8, HAP1, HDAC9, HEATR4, HELZ2, HERC5, HERC6, HES4, HES7, HGF, HLA-B, HLA-C, HLA-E, HLA-F, HMOX1, HOXB4, HS6ST3, HSH2D, HSPB8, HSPBAP1, HTR3E, HYAL4, ICAM4, IDO1, IFI16, IFI27, IFI35, IFI44, IFI44L, IFI6, IFIH1, IFIT1, IFIT2, IFIT3, IFIT5, IFITM1, IFITM2, IFITM3, IFNB1, IFNL1, IFNL2, IFNL3, IGFL1, IL10RA, IL15, IL1A, IL1RN, IL20, IL22RA1, IL24, IL2RG, IL32, IL33R, IL4I1, IL6, IL7, IRAK2, IRF1, IRF6, IRF7, IRF9, IRGM, ISG15, ISG20, ITGAM, JAM2, KCNJ2, KCNN1, KCNN2, KCNV1, KLF15, KLF4, KLHDC7B, KLHL1, KLRC2, KLRC3, KMO, KRT17, KRT34, KRT6A, KRT6B, KRTAP2-1, KRTAP2-3, KRTAP5-2, KYNU, LAMA1, LAMA2, LAMP3, LAP3, LAPTM5, LDHAL6B, LDLRAD4, LEKR1, LGALS3BP, LGALS9, LIPH, LMO2, LPA, LPAR6, LRP1B, LRRN3, LST1, LTA, LTB, LY6K, MAK, MAMDC4, MAP2, MAP3K7CL, MC5R, MED12L, MEP1A, MFSD2B, MKX, MMP10, MMP13, MMP8, MOBP, MUC13, MUC16, MUC17, MUC22, MX1, MX2, MXD1, MYH3, NCOA7, NECAB1, NECTIN4, NEURL2, NEURL3, NGFR, NKX2-8, NLRC5, NLRP4, NMI, NOCT, NOD2, NOS3, NPFFR2, NPIPA1, NPIPA8, NPIPB6, NPTX1, NR1D1, NR1H4, NR4A2, NR4A3, NR5A2, NT5C3A, NT5E, NUAK2, NUPR1, NUTM2E, OAS1, OAS2, OAS3, OASL, OR1F1, OTOP2, OTUD1, PAMR1, PARP10, PARP12, PARP14, PARP8, PARP9, PATL2, PCDH17, PCK2, PDCD1LG2, PDE4B, PELI1, PGLYRP2, PHF11, PLA2G4A, PLA2G4C, PLAAT2, PLAAT4, PLEKHA4, PLSCR1, PMAIP1, PML, PNPT1, PPEF1, PPM1K, PPP1R15A, PRAF2, PRDM1, PRSS27, PSMB8, PSMB9, PSORS1C1, RAET1L, RANBP3L, RASGRP3, RBM43, RCSD1, REC8, RELB, RFPL3, RFPL4A, RFPL4AL1, RGPD6, RGS20, RGS4, RHAG, RHCG, RIGI, RND1, RPL3L, RRAD, RSAD2, RSPO2, RTL9, RTP4, RUNDC3B, S100P, SAMD9, SAMD9L, SAMHD1, SAT1, SCN3A, SCNN1D, SECTM1, SELE, SERINC4, SERPINB2, SERPING1, SHFL, SHISA5, SHOC1, SLC15A3, SLC16A6, SLC22A1, SLC6A7, SLC8A2, SLFN5, SMCO2, SMIM24, SMIM31, SNAPC1, SORCS1, SOX30, SP100, SP110, SP8, SPDYE11, SPINK6, SSUH2, ST8SIA4, STAT1, STAT2, STX11, SYNPO2, SYT5, TAP1, TAPBPL, TAS2R5, TCP11L2, TDRD7, TENT5A, TESC, TGM4, THEMIS2, TIPARP, TLDC2, TLR3, TMEM106A, TMEM140, TMEM229B, TMEM265, TMEM52B, TMPRSS9, TNF, TNFAIP3, TNFAIP6, TNFRSF10D, TNFRSF9, TNFSF10, TNFSF18, TP63, TRAF1, TRANK1, TRIM14, TRIM21, TRIM22, TRIM31, TRIM34, TRIM36, TRIM38, TRIM5, TRIM69, TRIML2, TRPA1, TRPC4, TRPV3, TYMP, UBA7, UBD, UBE2L6, UBQLNL, UNC93B1, USP18, VCAM1, VSTM1, VXN, WIF1, WNT9B, XAF1, XDH, XIRP2, ZC3H11D, ZC3HAV1, ZCCHC12, ZEB2, ZNF300, ZNF442, ZNF554, ZNF625, ZNF80, ZNFX1, ZP4

Column: mmc2.xlsx-Downregulated_in_PC3_Electro-Gene_Name
Genes (135): ABHD12B, ACO1, ACOX2, ADRA1D, AK5, ALPP, ANKRD30A, ANOS1, APOBEC3C, APOBEC3F, AR, ARHGDIB, ATP1A3, ATP8A1, BCHE, CABP7, CACNG7, CASP14, CCDC74A, CCDC74B, CDH11, CENPF, CERK, CERKL, CNIH2, COL2A1, COL6A3, CSPG4, CSRNP3, DACT3, EDA, EML6, ENO4, EYA1, FAABTP, FABP4, FBN2, FOXA2, GABBR2, GIPC3, GJA5, GNA14, GPR17, HAO1, HEPHL1, HIPK2, HOXA13, HOXB13, HS3ST5, HSD17B2, IGFBP5, IL33, JPH2, KCNB1, KCNMB4, KIF14, KIF20A, KNL1, KRT4, LGR6, LONRF2, LRRC15, MACF1, MAN1C1, MANSC4, MAP2K6, MAP7D2, MTCL2, MYH10, MYH15, MYLK, MYO3B, NANOS1, NCAPD2, NDP, NEURL1B, NOX5, NPY1R, NRK, NTSR1, OLFML2A, OLFML2B, OLFML3, P2RY2, PADI2, PALM3, PBX1, PCBP3, PDE3A, PDK3, PDZK1, PHACTR3, PKHD1, PLPPR4, PLXNA4, PPP1R1B, PRKAR2B, PROM2, PRR11, PRR29, PRRT1, REEP2, RFLNB, RNF157, SCNN1B, SEMA6B, SESN3, SFRP1, SGCD, SHISA3, SIGLEC15, SLC14A1, SLC1A6, SLITRK6, SORL1, SSTR5, STARD8, STK32B, SUSD2, SYT12, SYT3, TAFA3, TBXAS1, TENM1, TENM2, TMEM170B, TMPRSS15, TMT1A, TOP2A, TSPEAR, TTC3, TUBB4A, UBE2QL1, UCN2, WNK3

Column: mmc2.xlsx-Up_in_PC3_absent_in_HEK_in_T-Gene_Name
Genes (69): ADCY7, ADGRE1, APOL2, APOL3, ARHGAP15, ATF3, ATP10A, B3GNT2, BST2, BTN3A2, CCDC88C, CCND3, CD7, CD96, CLIP3, CNDP2, CSF1, CYTH1, ELF1, EPSTI1, ETV6, FCMR, FYB1, GBP1, GCH1, GIMAP2, GPSM3, HELB, HERC5, HLA-C, IFI16, IL2RG, IL32, IRF1, JADE2, LGALS9, MICAL1, MT1X, NLRC5, NMI, NOS3, PARP10, PARP12, PLAAT4, PML, PRKD2, PRR29, PSMB10, PSMB8, PSMB9, PTGER4, PTK2B, RESF1, RIPOR2, SELL, SP140L, ST8SIA4, STAT6, STING1, TAPBPL, TMEM229B, TNFAIP3, TNFAIP8, TRADD, TRIM21, TRIM56, UBA7, UBE2L6, ZFP36

Column: mmc2.xlsx-Up_in_Lipo_SCM_vs_Lipo_SFM-Gene_Name
Genes (1059): ABCB8, ABCB9, ABCG4, ABHD16B, ABHD17A, ABHD5, ACAP3, ACTG2, ADA, ADAM11, ADAM12, ADAM21, ADAMTS14, ADAT3, ADCK1, ADCY1, ADCY7, ADD2, ADGRB2, ADISSP, ADM, ADRA1D, ADSS1, AGAP4, AGFG2, AGPAT2, AGTRAP, AJM1, AK6, AKR1C1, ALG3, ALKBH7, ALOXE3, ALS2CL, ALYREF, AMDHD2, AMH, AMOT, ANKRD36C, ANKRD42, ANKRD60, ANKRD9, ANTKMT, AP1M2, APRT, AR, ARHGAP22, ARHGAP8, ARHGDIB, ARHGEF10L, ARHGEF16, ARHGEF17, ARHGEF4, ARHGEF40, ARID3A, ARL4C, ARL4D, ARMC6, ARRDC1, ARRDC4, ARSI, ARTN, ASDURF, ASF1B, ASPHD1, ASPNAT, ATAD3B, ATP1A3, ATP2C2, ATP5F1D, ATP6V0B, AURKB, AVPI1, B3GALT6, B3GNT4, B4GALNT4, BAD, BAX, BCAS4, BCL2L12, BCS1L, BEGAIN, BIK, BIRC5, BLOC1S5, BNC1, BOK, BOLA2, BOP1, BRAT1, BRI3, BSCL2, BSPRY, BTBD6, BTNL9, C11orf98, C1QL4, C1QTNF5, C1orf116, C1orf159, C9orf40, CACFD1, CACNA1H, CACNG4, CAD, CAMK2N2, CAMSAP3, CAPN15, CARD10, CARD11, CARHSP1, CARS2, CASTOR2, CBARP, CBLC, CBX7, CCBE1, CCDC85B, CCDC85C, CCIN, CCM2, CCR10, CD177, CD276, CD320, CD81, CDC20, CDC34, CDC42BPG, CDC50B, CDCA5, CDH24, CDH3, CDK5R2, CDKN1C, CDS1, CDT1, CEBPA, CEBPB, CENPB, CENPM, CFAP47, CFAP54, CFD, CHCHD10, CHPT1, CHST12, CHST2, CHTF18, CIC, CIDEC, CITED4, CKB, CKMT1A, CKMT1B, CLDN11, CLDN7, CLN6, CMTM8, CNTF, COL6A3, COL7A1, COL8A2, COLGALT1, COMMD4, COPRS, CORO1A, CORO2B, CORO7, COX5B, CPA4, CPEB1, CPNE2, CPTP, CPZ, CRB3, CRYBA2, CRYBB2, CTAGE8, CTBP1, CTDSPL, CTU1, CTU2, CUTA, CXCL12, CXXC1, CYB561A3, CYB5R2, CYC1, CYP26B1, CYP7B1, CYTH4, D2HGDH, DAB1, DACT3, DAGLA, DAPK3, DAW1, DBP, DCAF12L2, DCTPP1, DCXR, DDIT4, DDN, DDX39A, DEXI, DGAT2, DGKG, DHRS4L2, DHRS9, DIO3, DIPK1B, DLK2, DLL3, DLX3, DMD, DNPH1, DOHH, DOT1L, DPH1, DPH2, DPP7, DPY19L2, DTNB, DTX4, DUSP1, DUSP7, DUSP8, DUSP9, DVL1, DYNC2I2, DYSF, E2F1, EBPL, ECI1, EDA, EEF1A2, EEF1AKMT4, EFEMP1, EFNA4, EFNB3, EGFL7, EGLN2, EIF3K, ELFN1, ELFN2, ELOVL2, ELP5, EMD, EMP3, EN2, ENDOG, ENGASE, ENPP5, ENTPD3, EPAS1, EPCAM, EPHA1, EPHB6, EPN3, EPOP, EPPK1, EPS8L1, ERCC2, ERCC6, ERFE, ERICH2, ESPL1, ESPN, ESPNL, ESR1, ESRP1, EVA1A, EVA1B, EVA1C, EVX1, EXOSC5, EXOSC6, F12, FA2H, FAH, FAM110A, FAM131A, FAM131C, FAM156B, FAM167A, FAM171A2, FAM174C, FAM187A, FAM20C, FAM3A, FAM86B1, FAM89A, FAM89B, FASTK, FBRSL1, FBXL6, FCHO1, FGF19, FGF7, FGFBP3, FGFR3, FGFR4, FHL1, FIBCD1, FIRRM, FKBP6, FLNC, FLYWCH1, FLYWCH2, FMNL1, FNTB, FOXD1, FOXD2, FOXD4L5, FOXO6, FOXQ1, FRAS1, FRMD4A, FRMD8, FRRS1L, FSD1, FSD2, FSTL3, FTL, FURIN, FZD2, FZD8, G0S2, GABBR2, GABRA6, GAL, GALK1, GALNT12, GALNT14, GAMT, GAREM2, GAS2L1, GAS6, GASK1B, GATA2, GCNT3, GDPD5, GEMIN7, GGT1, GINS3, GJB2, GJB3, GJC2, GKN2, GLB1L2, GLI2, GNB1L, GOLGA6L4, GOLGA8H, GOLGA8J, GOLGA8K, GOLGA8M, GOLGA8N, GOLGA8R, GPAA1, GPC2, GPR4, GPR68, GPR87, GPRASP2, GPRC5A, GPRIN1, GPRIN2, GPX1, GRB14, GRB7, GRHL2, GRIN2D, GSTT2B, GTPBP6, GVQW3, GXYLT2, H1-10, H2AX, H3-3A, H3-7, HAGHL, HAUS7, HCN2, HDHD3, HERC2, HES4, HES7, HHIPL1, HIC1, HKDC1, HLX, HMCN2, HMOX1, HNRNPA0, HNRNPH2, HNRNPUL2, HOXB9, HOXC10, HOXC13, HOXC5, HOXC8, HOXD13, HS3ST3A1, HSD17B14, HSFX4, HSPA2, HSPB8, HSPBP1, HTD2, HTR6, HTRA3, HYAL2, HYPK, ICAM5, ID1, ID3, IER5L, IFFO1, IFRD2, IGDCC4, IGF2, IGFBP2, IGFBP3, IGFBP4, IGFN1, IGSF1, IGSF3, IGSF9, IL11, IL13RA2, IMPDH1, IMPDH2, INAFM1, INAFM2, ING5, INKA1, INO80B, INSL3, INSYN2B, INTS1, INTS5, IPO4, ITGA7, ITGB3, ITGB7, ITPKA, JAG2, JDP2, JMJD7, JPH1, KALRN, KAZN, KCNC4, KCNF1, KCNG1, KCNH2, KCNIP3, KCNJ12, KCNK5, KCNMA1, KCNS3, KCP, KCTD17, KDF1, KIF21B, KIF26A, KIFC3, KISS1, KLC3, KLF13, KLF16, KLHDC7B, KLHL29, KREMEN2, KRT6A, KRT7, KRT80, KRT81, KRTAP2-1, KRTAP2-3, KRTAP3-1, LAD1, LAGE3, LAMA5, LAMB3, LAMB4, LAMC3, LARGE2, LCK, LEF1, LFNG, LHX2, LIMK1, LLGL2, LMCD1, LMNB2, LOC102724594, LOXL2, LPAR2, LPCAT2, LPXN, LRFN1, LRFN3, LRFN4, LRP3, LRP4, LRRC14, LRRC15, LRRC20, LRRC37A3, LRRC38, LRRC45, LRRC61, LRRC75B, LRRN2, LRWD1, LSP1, LTBP2, LYL1, LYPD6, LYPD6B, LYPLA2, MAGEH1, MAMSTR, MAP1A, MAP6D1, MAPK12, MAPK8IP1, MARCHF4, MAZ, MBD3, MBOAT1, MCM2, MCM5, MCRIP2, MDFI, MDP1, MED16, MEIS3, MESP1, METRNL, MEX3D, MFSD2A, MGAT5B, MIB2, MICAL2, MIF, MMD, MME, MMP11, MMP15, MMP23B, MMP24OS, MON1A, MPDU1, MPP1, MPP2, MPST, MRM1, MRPL12, MRPL23, MRPS12, MS4A4E, MSH5, MSX2, MT1E, MT1F, MT1M, MT1X, MTFP1, MTHFD2L, MUC3A, MUC5AC, MYLK, MYLK2, MYO7B, MYRF, MYT1, NAA38, NACC2, NBL1, NBPF12, NBPF19, NBPF20, NBPF26, NCLN, NCS1, NDUFS7, NDUFS8, NECAB3, NEIL2, NETO2, NEURL1, NEURL1B, NFATC1, NIBAN2, NICOL1, NKD2, NKX2-8, NMU, NOC4L, NOSIP, NOTCH3, NOX5, NPIPA8, NPIPB11, NPIPB12, NPIPB15, NPIPB2, NPIPB4, NPIPB9, NPM3, NPW, NR2F6, NRTN, NSMF, NT5DC2, NT5M, NUBP2, NUDT10, NUDT16L1, NUDT18, NUDT8, NUP210, NUTM2B, NUTM2E, NXPH3, NXPH4, NYNRIN, OGDHL, OGFOD2, OIP5, OLFM1, OLFM2, ONECUT3, OPLAH, OPRL1, OR2A1, OR2A14, OR2A25, OR2A4, OR2W3, OR7E24, ORAI1, OTUD7A, OVOL1, OVOL2, P2RX5, P3H3, P4HA3, PACSIN3, PALD1, PALM3, PANO1, PANX2, PAQR4, PAQR5, PARP15, PASK, PCDH1, PDE2A, PDE4A, PDF, PDGFRA, PDLIM2, PDXP, PDZD4, PDZRN3, PEAR1, PEMT, PEPD, PFKFB3, PGAP6, PGF, PHOSPHO1, PID1, PIDD1, PIEZO1, PIGBOS1, PIGQ, PIM1, PIM3, PIMREG, PITPNM2, PITPNM3, PITX1, PKD1, PKMYT1, PKN1, PKP3, PLA2G15, PLA2G4F, PLEKHG3, PLEKHG4, PLEKHJ1, PLSCR3, PLXNA1, PLXND1, PMEPA1, PNPLA6, POLD1, POLRMT, POMGNT2, POP7, PPARD, PPFIBP2, PPIAL4G, PPP1R3G, PPP2R2C, PPP2R3B, PPT2, PRDM1, PRELID3A, PREX1, PRH1, PROSER2, PRPF19, PRR5, PRR5L, PRR7, PRSS8, PTGES2, PTGFRN, PTOV1, PTP4A3, PTPRF, PTPRU, PUS1, PVRIG, PWWP3B, QTRT1, RAB11FIP5, RAB34, RAB3IL1, RAB6B, RAC3, RADIL, RADX, RAI2, RANGAP1, RAP1GAP2, RAPGEF3, RARG, RASA4B, RASGEF1B, RASL10B, RASL11A, RASSF1, RASSF7, RBBP8NL, RBM38, RCE1, RDH16, RECK, RECQL4, REEP4, REPIN1, RFLNB, RFTN1, RGS14, RGS19, RGS7BP, RHOB, RHOBTB3, RHOT2, RHOV, RIMS3, RNF128, RNF152, RNF166, RNF223, RNH1, RNPEPL1, RPP25, RPS17, RPS2, RPUSD1, RRP9, RTEL1, RTN4R, RTN4RL1, RTN4RL2, RUMY2, RUMY3, RUSC2, S100A9, S1PR1, S1PR5, SAC3D1, SACK1F, SAMD1, SAPCD1, SAPCD2, SCAND1, SCAP, SCARB1, SCHIP1, SCLY, SCRIB, SCX, SDF2L1, SELENON, SELENOW, SEMA6B, SEMA7A, SEPTIN5, SERF1A, SERPINB7, SERPINE1, SERTAD1, SFXN5, SH2B2, SH2D2A, SH2D3A, SH2D3C, SH2D5, SH3BP5L, SHANK1, SHANK2, SHANK3, SHF, SHH, SHISA5, SHISAL1, SHROOM2, SIGLEC15, SIGLEC6, SIPA1, SIRPA, SIVA1, SIX2, SLC10A3, SLC12A9, SLC16A2, SLC16A3, SLC16A6, SLC17A7, SLC19A1, SLC25A10, SLC25A19, SLC25A29, SLC25A39, SLC27A4, SLC29A1, SLC29A3, SLC29A4, SLC30A2, SLC33A2, SLC37A4, SLC39A3, SLC39A4, SLC43A1, SLC45A1, SLC52A2, SLC5A6, SLC66A2, SLC6A11, SLC6A8, SLC75A1, SLC7A5, SLC8B1, SLC9A2, SLC9A3, SLCO1A2, SLCO3A1, SLCO4A1, SLITRK2, SLITRK4, SLX9, SMO, SNAI2, SNCB, SNTA1, SNX8, SOCS3, SORCS2, SOX18, SOX21, SOX8, SP5, SPATA2L, SPATC1L, SPDYE11, SPDYE17, SPHK1, SPNS1, SPOCK1, SPSB2, SPTB, SRM, SRPX, SRRM3, ST6GALNAC4, STAG3, STARD10, STC1, STEAP3, STK11, STK32C, SUMO4, SYNPO, SYT7, TAF6L, TAX1BP3, TBC1D2B, TBC1D3L, TBCB, TBCD, TBL3, TBX2, TC2N, TCF3, TEAD4, TEDC1, TEDC2, TEKT4, TELO2, TENM3, TENT5B, TFCP2L1, TFEB, TGFBI, TGFBR3L, TGM2, TH, THAP11, THBD, THOC3, THOC6, TIGD5, TIMM13, TIMM23B, TIMM50, TINAGL1, TK1, TLE2, TM4SF19, TMC6, TMED8, TMEFF1, TMEM102, TMEM121, TMEM147, TMEM158, TMEM160, TMEM161A, TMEM175, TMEM179, TMEM191B, TMEM238, TMEM250, TMEM259, TMEM269, TMEM54, TMEM74B, TMEM81, TMPRSS13, TMUB1, TNFRSF18, TNFRSF6B, TNFSF9, TNK1, TNS1, TONSL, TOR2A, TP53I11, TP53I13, TP63, TPGS1, TRABD, TRABD2A, TRIB3, TRIM28, TRIM47, TRIM7, TRIP6, TRMT1, TRMT61A, TRPM2, TRPV4, TSGA13, TSNARE1, TSPAN10, TSPAN2, TSPAN33, TSSK6, TTC6, TTLL12, TTLL9, TUB, TWIST2, TXNRD2, TYRO3, UBE2M, UBE2S, UCN2, UHRF1, ULK3, UNC13D, UPK3B, UPK3BL1, UPP1, USB1, USP2, VARS1, VDR, VEGFA, VGF, VSIR, VSTM2L, VWA1, VWA7, WASHC1, WDR18, WDR62, WDR83OS, WDR90, WNK2, WNT10A, WNT10B, WNT9A, WNT9B, WSCD1, WTIP, WWC3, XRCC3, XYLB, YDJC, YIF1A, ZDHHC1, ZDHHC11B, ZDHHC12, ZFAND2B, ZFPM1, ZFTA, ZIC5, ZNF185, ZNF205, ZNF316, ZNF444, ZNF454, ZNF488, ZNF524, ZNF628, ZNF66, ZNF672, ZNF703, ZNF768, ZNF771, ZNF775, ZNF787, ZNF852, ZNF888, ZNG1E, ZNHIT2, ZNRD2, ZSWIM9

Column: mmc2.xlsx-Down_in_Lipo_SCM_vs_Lipo_SFM-Gene_Name
Genes (1486): A2ML1, AARD, AASS, ABCA1, ABCA5, ABCA6, ABCA9, ABCB5, ABCC9, ABHD1, ABRAXAS1, ACAT2, ACBD7, ACE2, ACKR2, ACKR4, ACP3, ACSL3, ACSL5, ACVRL1, ADA2, ADAMTS17, ADAMTS4, ADAMTSL2, ADARB2, ADCY2, ADGRB3, ADGRF1, ADGRG4, ADH4, ADIPOQ, ADRA1A, AFF3, AFP, AGBL2, AGBL5, AGMO, AGO2, AGR2, AICDA, AIG1, AIPL1, AIRE, AKR1B10, AKR1B15, AKR1D1, AKR1E2, ALDH3A1, ALDH3A2, ALDH8A1, ALG1L2, ALOX12, AMER3, AMY1B, ANG, ANGPT1, ANGPT2, ANGPTL6, ANKAR, ANKK1, ANKRD12, ANKRD20A1, ANKRD30B, ANKRD30BL, ANKRD31, ANKRD36, ANKRD36B, ANKRD40CL, ANKRD45, ANKRD62, ANKS1B, ANKS4B, AP4S1, APOBEC3A, APOBEC3D, APOBEC3F, APOBEC3G, APOD, APOF, APOL1, APOL4, APOM, AQP6, ARG2, ARGFX, ARHGAP15, ARHGAP26, ARHGAP42, ARHGEF38, ARID4A, ARID4B, ARL11, ARL14EP, ARMCX4, ARMH4, ARPP21, ARSF, ASAH2, ASB11, ASB4, ASMT, ASZ1, ATAD3C, ATCAY, ATG9B, ATOSA, ATP1B2, ATP1B4, ATP6V0D2, ATP6V1C2, ATXN3, AVIL, AVPR1A, B3GALT1, B3GALT5, B3GAT2, BAAT, BBIP1, BBOF1, BCAS1, BCL2L14, BCL2L15, BCO1, BEND2, BEST1, BHMT2, BMP3, BMP6, BMP8A, BNIPL, BRDT, BRICD5, BRINP2, BRIP1, BTBD8, C10orf143, C14orf132, C14orf39, C15orf40, C16orf54, C16orf89, C17orf75, C1QTNF2, C1QTNF3, C1QTNF6, C1QTNF9, C1QTNF9B, C1RL, C1orf141, C1orf210, C20orf96, C2CD4A, C2orf15, C3, C3orf70, C4A, C4orf36, C5, C7, C8orf88, CA5B, CABP4, CABP7, CACNB2, CACNG8, CADM2, CADPS2, CAGE1, CALCRL, CALHM1, CALN1, CAPN12, CAPN3, CARD16, CARF, CASKIN1, CASP1, CASP10, CASP14, CASP8, CASS4, CAST, CATSPERE, CATSPERT, CAVIN1, CBLB, CBLN3, CC2D2B, CCAR1, CCDC121, CCDC125, CCDC146, CCDC148, CCDC152, CCDC160, CCDC170, CCDC175, CCDC191, CCDC198, CCDC30, CCDC39, CCDC50, CCDC73, CCDC8, CCDC90B, CCL16, CCL22, CCL5, CCNL1, CCR6, CCSER1, CD160, CD1D, CD209, CD28, CD300LG, CD36, CD3G, CD7, CD74, CD80, CD84, CD96, CDC14A, CDC14C, CDH12, CDH23, CDH8, CDKN2A, CDKN2B, CEACAM1, CEACAM5, CEACAM6, CEACAM8, CEMIP, CEP126, CEP95, CERKL, CFAP126, CFAP157, CFAP300, CFAP53, CFAP69, CFAP70, CFAP73, CFAP74, CFAP91, CFB, CFH, CGNL1, CGREF1, CHP2, CHRNA1, CHRNE, CHST1, CHST5, CHST6, CIDEB, CIITA, CIMIP2A, CIRSR, CISD3, CLCN1, CLDN1, CLDN10, CLDN16, CLDN19, CLDN22, CLEC19A, CLEC2B, CLEC2D, CLEC4E, CLEC7A, CLIC2, CLIP3, CLK1, CLK4, CLUL1, CLVS1, CNGA1, CNGB1, CNTD1, CNTN2, COBLL1, COL2A1, COL3A1, COL8A1, COX6B2, CP, CPSF4L, CR1, CRABP1, CREB3L1, CREB5, CREBRF, CRIPT, CRIPTO, CRPPA, CRTAM, CRYBG1, CSAG3, CSF2RA, CSNK1A1L, CSPG5, CSRNP3, CTAGE6, CTCFL, CTNNA1, CTSO, CTSS, CTTNBP2NL, CUBN, CXADR, CXCL10, CXCL11, CXCL9, CXCR2, CXCR5, CXXC4, CYBB, CYP1A1, CYP1A2, CYP20A1, CYP27C1, CYP2B6, CYP2W1, CYP3A4, CYP3A5, CYP4A11, CYP4V2, CYP51A1, CYP8B1, DACH1, DAND5, DBI, DCAF8L2, DCDC2, DCLRE1C, DCX, DDTL, DDX52, DENND1B, DGKB, DIPK2B, DMBX1, DMC1, DNAAF11, DNAAF4, DNAAF6, DNAH10, DNAH11, DNAH12, DNAH17, DNAH7, DNAH8, DNAI4, DNAJB7, DNAJC5G, DNAL1, DNALI1, DNTTIP1, DOP1A, DPP4, DPPA4, DPYSL5, DSC1, DSC2, DSC3, DSG3, DTHD1, DUXA, DYDC1, DYNAP, EBAG9, EBF1, EBLN2, ECE2, ECT2L, EDIL3, EFCAB10, EID2B, ELAPOR1, ELF5, ELMO1, ELMOD1, ELOVL7, EMC2, EMCN, EME1, EMILIN3, EML6, ENOSF1, ENPP6, EPCIP, EPHA4, EPPIN, ERBB4, EREG, ERICH3, ERN2, ERV3-1, ERVV-1, ERVW-1, ESRRB, EXOC3L2, EYS, F2R, F2RL1, F2RL2, F2RL3, F3, F5, FAAP24, FABP3, FADS6, FAM131B, FAM135A, FAM20A, FAM227A, FAM227B, FAM76A, FANCD2OS, FANCL, FAP, FAS, FAT3, FBXL13, FBXL20, FBXL22, FBXO17, FBXO40, FBXW10B, FCAR, FCGR1A, FCGR2A, FCGR2C, FCGR3B, FDFT1, FEZ1, FFAR2, FFAR4, FGB, FGD4, FGD6, FGF14, FGFBP1, FGFR2, FGL2, FHAD1, FHDC1, FIGNL1, FLACC1, FLG2, FLT1, FLT4, FMC1, FNDC3A, FOXD4L4, FOXH1, FOXL2NB, FOXO3B, FOXP3, FRMPD1, FUT1, FUT2, FUT6, FUT9, FUZ, FYB1, G6PC1, GABRR1, GALC, GALNT15, GAS7, GBP1, GBP2, GBP4, GBP6, GBP7, GCC2, GCSAML, GDNF, GFRAL, GGPS1, GGT6, GJA5, GJB7, GK5, GLB1L, GLB1L3, GLDN, GLRA2, GLUL, GMCL2, GNAL, GNG4, GOLGA6C, GOLGA6L22, GOLGA6L6, GOLGA8O, GOLGA8S, GOLGA8T, GORAB, GP2, GP6, GPAT2, GPLD1, GPR12, GPR155, GPR37L1, GPR65, GPR82, GRAMD2B, GRID2, GRIK2, GRIP2, GRK3, GRM4, GRM6, GSDMA, GSDMB, GSDMC, GSG1, GSTT2, GTF2H2C, GYPE, H1-2, H1-4, H2AC13, H2AC15, H2BC14, H3C12, H3C2, H4C12, H4C5, HAPLN1, HAVCR2, HBD, HBP1, HCN1, HDIP1, HEATR4, HELB, HFE, HGF, HHLA2, HIF3A, HIVEP3, HLA-DOA, HLA-G, HMGCR, HMGCS1, HNRNPCL1, HNRNPR, HOGA1, HPCA, HPGD, HRH4, HSCB, HSD17B13, HTR2A, HTR3B, HTRA4, HUNK, HVCN1, HYAL1, HYAL4, IAPP, IBA57, ICA1L, ICAM1, ICAM2, ICAM4, IDI1, IDO1, IFI16, IFIH1, IFNA10, IFNA7, IFNB1, IFNE, IFNL1, IFNL2, IFNL3, IFNL4, IFNW1, IFT20, IFT38, IFT74, IGF1, IGFBP7, IGFBPL1, IGSF11, IKZF3, IL10, IL12RB1, IL15, IL16, IL18BP, IL1A, IL1B, IL21R, IL23R, IL2RA, IL31RA, IL34, INCA1, ING2, INMT, INSIG1, IPCEF1, IQCN, IQGAP2, IQSEC2, IRAK3, IRF1, IRGM, ITGAL, ITGAX, ITGB8, ITIH5, IYD, JAK2, JAKMIP2, JAM2, JMJD1C, KANK4, KANSL1L, KBTBD12, KCNA7, KCND2, KCNE3, KCNE4, KCNH6, KCNIP2, KCNIP4, KCNJ2, KCNJ3, KCNJ5, KCNK10, KCNK3, KCNMB4, KCNN2, KCNN3, KCNQ5, KCNV1, KDM5B, KDM6A, KIAA1614, KIF5C, KIN, KLB, KLHL30, KLHL4, KLHL6, KLK10, KLK4, KLK7, KLLN, KLRD1, KLRG1, KMO, KMT2E, KNG1, KRABD2, KRT15, KRT20, KRT6B, KRT85, KYNU, L1TD1, LAMP3, LANCL3, LARP7, LAX1, LBHD1, LCA5L, LCORL, LCTL, LDB3, LDHAL6A, LDLR, LDLRAD1, LDLRAD2, LEKR1, LENG9, LEP, LEPR, LGR5, LGSN, LHFPL5, LHX4, LIAS, LIAT1, LIFR, LILRA5, LILRA6, LILRB1, LILRB3, LIMCH1, LIMS4, LIN28A, LIPG, LIX1, LMNTD1, LMO7, LMOD3, LMX1B, LOX, LOXL3, LPAR6, LPIN1, LRAT, LRG1, LRMDA, LRP1B, LRRC19, LRRC2, LRRC24, LRRC25, LRRC27, LRRC28, LRRC31, LRRC39, LRRC4C, LRRC69, LRRC74B, LRRIQ1, LRRN4CL, LRTOMT, LSMEM2, LURAP1, LUZP2, LYPD1, LYPD5, LYZ, LZTFL1, LZTS1, M1AP, MAB21L3, MACC1, MACROD2, MAGEA10, MAGEB10, MAGEB17, MAK, MAL2, MAML2, MAP1LC3B2, MAP2, MAP3K13, MAP3K15, MAP3K8, MAP7D3, MAPK8, MARVELD3, MASP2, MCF2L2, MCMDC2, MCTP2, MDK, MEFV, MEIG1, MEIOB, METTL21A, MFAP4, MFSD11, MGAT4A, MIA3, MILR1, MINDY3, MISFA, MKRN2OS, MLANA, MLLT3, MMD2, MMEL1, MMP1, MMP13, MMP19, MMP24, MOG, MOGAT3, MORN3, MPIG6B, MPL, MPPED2, MR1, MRAP, MRGPRX3, MRNIP, MROH8, MS4A10, MS4A2, MS4A7, MSI2, MSMO1, MTMR7, MTUS1, MUC1, MUC16, MUC2, MUC5B, MUC6, MXD3, MYH11, MYH15, MYL10, MYL5, MYLK3, MYLK4, MYO15B, MYO3B, MYOM3, MYOT, MYOZ3, N4BP2L2, NAALADL2, NAIP, NANOG, NANOS1, NBPF10, NCCRP1, NCMAP, NDST3, NDUFB1, NEBL, NECAB1, NEDD9, NEK8, NELL2, NFAM1, NFATC2, NKD1, NKPD1, NLRC3, NLRP12, NLRP3, NLRP8, NMNAT2, NMUR1, NNMT, NOL4, NOS1, NOS3, NOX4, NPAP1, NPAS3, NPFFR2, NPHS1, NPIPA1, NPIPB13, NPY1R, NR1D1, NR5A2, NREP, NRIP2, NRIP3, NRSN1, NSUN3, NT5C1B, NTNG1, NTRK2, NUB1, NUDT17, NUDT4B, NUDT5, NUDT6, NUDT7, NUGGC, NUPR1, NUTM2A, NWD1, NXNL2, NXPE2, NYAP2, OAZ3, ODAPH, OGFRL1, OLAH, OLFML1, OPN1SW, OPRK1, OPTN, OR51E2, OR7D2, ORC4, OTUD6A, P2RY11, PABIR3, PAK6, PANK2, PARD3B, PATE2, PATE4, PBLD, PBOV1, PCDH11X, PCDH11Y, PCGF5, PCSK9, PCYT1B, PDC, PDE10A, PDE11A, PDE4B, PDE4C, PDE6B, PDE7B, PDE8B, PDK4, PDZD7, PDZD9, PDZK1, PEAK3, PECAM1, PEX5L, PGAM2, PHACTR3, PHC1, PHF14, PHF3, PHKG1, PHYHD1, PI15, PIBF1, PIEZO2, PIGF, PIH1D2, PIK3R3, PIPOX, PIWIL2, PIWIL3, PKD2L2, PKIB, PKLR, PLA1A, PLA2G1B, PLA2G4A, PLA2G4C, PLA2G4E, PLAAT2, PLAAT4, PLAC8, PLCB1, PLCL1, PLCXD3, PLD1, PLEKHH2, PLIN5, PLPPR3, PLPPR4, PLVAP, PLXDC1, PLXNC1, PMCH, PNMA8A, PNPLA1, PNPLA3, POLK, POLR1G, POLR3C, POPDC1, POTEM, POU2AF1, POU5F1, PP2D1, PPEF2, PPIL6, PPL, PPM1E, PPM1K, PPM1N, PPP1R2B, PPP4R2, PPP4R4, PRAF2, PRAP1, PRELP, PRG4, PRKG1, PRKN, PRND, PRR15, PRR23A, PRR23C, PRR27, PRR4, PRRG4, PRSS54, PRXL2A, PSMF1, PTAFR, PTGDR2, PTGES3L, PTGIS, PTN, PTPRB, PTPRC, PTPRD, PTX3, PXMP4, PYROXD1, QPCTL, QPRT, QRFPR, RAB30, RAB39A, RABGAP1L, RAET1L, RANBP3L, RAPGEF5, RASGRP4, RAX2, RBM26, RBM34, RBM41, RBM44, RBM48, RBM7, RBMS3, RBP1, RD3, REG4, RGP1, RGPD1, RGS17, RGS2, RGS5, RGS6, RHBDL2, RHBG, RHCE, RHD, RHOJ, RIBC1, RINL, RIPOR2, RIPPLY3, RNASE4, RND1, RNF125, RNF207, RNF217, RNF222, RNF227, RNF39, RNF43, ROCK2, RORA, RPAIN, RPE65, RSKR, RSPH1, RSPH10B2, RTL9, RUFY4, S100A6, SAA2, SACK1B, SACK1E, SAMD11, SAMD15, SARM1, SATB1, SATL1, SAXO2, SBSPON, SCAI, SCARA5, SCARF1, SCD, SCG2, SCG3, SCIMP, SCIN, SCML4, SCN11A, SCN2A, SCN2B, SCN3A, SCN3B, SDK2, SEC14L5, SEC16B, SELENOK, SEMA3C, SEMA3D, SEPTIN14, SEPTIN4, SERF1B, SERINC4, SERPINB1, SERPINE3, SERPING1, SERPINI1, SETDB2, SFTPB, SFXN2, SGTB, SHE, SHISA3, SHOX, SHROOM4, SHTN1, SIAH3, SIGLEC10, SIGLEC11, SIGLEC14, SIGLEC8, SIPA1L2, SKIDA1, SKOR1, SLA2, SLAMF6, SLAMF7, SLC12A2, SLC12A5, SLC12A6, SLC14A2, SLC15A1, SLC15A2, SLC16A12, SLC16A4, SLC19A3, SLC1A2, SLC22A9, SLC23A1, SLC24A2, SLC24A4, SLC24A5, SLC25A34, SLC25A51, SLC25A53, SLC26A4, SLC26A5, SLC28A2, SLC2A13, SLC2A3, SLC2A4, SLC30A8, SLC35F1, SLC36A2, SLC3A1, SLC44A4, SLC4A1, SLC52A1, SLC5A2, SLC5A5, SLC6A20, SLC6A4, SLC71A1, SLC7A14, SLC9B1, SLCO1C1, SLCO4C1, SLFN5, SLITRK6, SLK, SMAD9, SMIM11, SMIM14, SMIM17, SMIM31, SMIM5, SMTNL1, SNRPD3, SNTN, SNURF, SNX2, SNX20, SNX22, SOD2, SPAG6, SPARC, SPATA6L, SPDYA, SPDYE2, SPDYE3, SPDYE5, SPEF2, SPIB, SPINK5, SPNS2, SPRN, SPTSSB, SQLE, SRGAP2C, SRGAP3, SRL, SRR, SRRM4, SRRM5, SRSF12, SSC5D, SSTR2, SSX2B, SSX5, ST6GAL1, ST6GALNAC2, ST8SIA1, STAB1, STAC2, STAR, STARD4, STAT3, STEAP4, STX1B, SULF1, SULT1C2, SULT1E1, SULT2A1, SV2B, SWSAP1, SWT1, SYCE2, SYCP2, SYCP3, SYDE2, SYNC, SYNPO2L, SYT11, SYT13, SYT15, TAF1D, TAF1L, TAF9, TAT, TAX1BP1, TBC1D19, TBC1D32, TBC1D3F, TCF7L2, TCN1, TDRD1, TECRL, TEDDM1, TENM1, TESPA1, TET2, TEX101, TEX9, TFDP2, TFF3, TFPI, TGS1, THEMIS, THSD7A, TIAM2, TIGD1, TINCR, TIPE3, TLCD2, TLDC2, TLL1, TLL2, TLR10, TLR7, TM4SF18, TMEM106A, TMEM119, TMEM120B, TMEM130, TMEM154, TMEM156, TMEM184A, TMEM213, TMEM217, TMEM236, TMEM59, TMF1, TMIGD2, TMOD1, TMPRSS11B, TMPRSS3, TMT1A, TMTC1, TNFAIP6, TNFRSF9, TNFSF13B, TNFSF14, TNFSF15, TNFSF18, TNIP1, TNIP3, TNXB, TOMM20L, TOR1AIP2, TP53TG5, TPT1, TRAF1, TRAF3IP3, TRAPPC13, TRAPPC2, TRIB2, TRIM2, TRIM22, TRIM31, TRIM61, TRMT9B, TRPM1, TRPM6, TRPM8, TSHZ2, TSLIG2, TSLIG3B, TSPAN14, TSPAN8, TSPEAR, TSSK2, TSSK4, TSTD3P, TTBK1, TTC16, TTC32, TTLL3, TVP23A, TVP23C, UBE2D3, UBE2QL1, UBR2, UCHL5, UGT2A1, ULBP1, UNC13A, UNC79, UNK, USP29, USP50, UTS2, UTS2B, UTY, VAV3, VENTX, VIPR2, VRTN, VSIG1, VSTM4, VSTM5, VWA2, VWA5B2, WARS1, WDR72, WDR97, WFDC3, WFDC8, WNK3, XAF1, XK, XKR5, XPNPEP3, YPEL1, ZACN, ZBBX, ZBED11, ZBP1, ZBTB3, ZBTB8A, ZC3H12B, ZC3H12D, ZC3H6, ZDHHC15, ZDHHC17, ZEB2, ZFP14, ZFP3, ZFP30, ZFP42, ZFR2, ZG16, ZIK1, ZIM3, ZKSCAN7, ZMAT1, ZMYM5, ZMYND15, ZNF100, ZNF101, ZNF107, ZNF114, ZNF117, ZNF124, ZNF135, ZNF136, ZNF138, ZNF14, ZNF141, ZNF224, ZNF225, ZNF226, ZNF234, ZNF248, ZNF25, ZNF253, ZNF254, ZNF273, ZNF280D, ZNF292, ZNF320, ZNF333, ZNF345, ZNF382, ZNF415, ZNF429, ZNF43, ZNF430, ZNF431, ZNF439, ZNF44, ZNF440, ZNF441, ZNF442, ZNF443, ZNF470, ZNF471, ZNF480, ZNF483, ZNF486, ZNF490, ZNF491, ZNF493, ZNF506, ZNF519, ZNF527, ZNF528, ZNF529, ZNF554, ZNF555, ZNF556, ZNF563, ZNF564, ZNF565, ZNF566, ZNF568, ZNF573, ZNF577, ZNF596, ZNF600, ZNF608, ZNF610, ZNF620, ZNF625, ZNF626, ZNF649, ZNF655, ZNF662, ZNF665, ZNF669, ZNF674, ZNF675, ZNF677, ZNF678, ZNF681, ZNF682, ZNF69, ZNF701, ZNF704, ZNF705A, ZNF708, ZNF709, ZNF713, ZNF714, ZNF716, ZNF730, ZNF737, ZNF738, ZNF763, ZNF791, ZNF793, ZNF799, ZNF80, ZNF804A, ZNF823, ZNF829, ZNF835, ZNF844, ZNF85, ZNF850, ZNF878, ZNF880, ZNF91, ZNF92, ZNF93, ZNF99, ZSCAN12, ZYG11A
